Paper: PMC4741991
Gene lists read by software from the paper's tables and supplementary files (Rummagene). Names were converted to human gene symbols, whatever the organism studied; row order is not kept.

Column: oncotarget-06-38166.nxml--Unnamed_1
Caption: Hypoxia is recognized as an important factor contributing to cancer development and drug resistance [**4**]  Hypoxia-related proteins identified in tumour xenografts in response to anti-tumour treatmentsGene NameaTHBS1SLC25A13GFPT1NPEPPSPDLIM1FABP1PSMA7TCEB2ACAA2
Genes (9): ACAA2, ELOB, FABP1, GFPT1, NPEPPS, PDLIM1, PSMA7, SLC25A13, THBS1

Column: oncotarget-06-38166.nxml--HT-29
Genes (11): ANPEP, ATP5F1B, ENO1, HSPG2, IDH2, LDHB, PTPN6, STAT1, TGFBI, THBS1, TYMP

Column: oncotarget-06-38166-s002.xlsx-Table_1_-_Protein-Unnamed_1
Caption: 1,584 proteins, comprising 1385 and 1423 in HT-29 and LIM1215, respectively (Figure 4B and **Supplementary Table S1**)
Genes (1464): AAMDC, ABHD10, ABHD11, ABHD14B, ACAA2, ACACA, ACAD9, ACADL, ACADM, ACADS, ACADVL, ACAT1, ACAT2, ACLY, ACO1, ACO2, ACOT13, ACP1, ACSL1, ACTB, ACTC1, ACTN1, ACTN4, ACTR1A, ACTR2, ACTR3, ACY1, ADD1, ADD3, ADH1C, ADH5, ADI1, ADK, ADSL, AEBP1, AGK, AGMAT, AGR2, AGR3, AGRN, AHCY, AHNAK, AHSA1, AIFM1, AIMP1, AK1, AK2, AK3, AK4, AKAP9, AKR1A1, AKR1B1, AKR1B10, AKR1C3, AKR7A2, AKR7L, ALDH16A1, ALDH18A1, ALDH1A1, ALDH1B1, ALDH2, ALDH4A1, ALDH6A1, ALDH7A1, ALDH9A1, ALDOA, ALYREF, ANP32A, ANP32B, ANP32E, ANPEP, ANXA1, ANXA11, ANXA2, ANXA3, ANXA4, ANXA5, ANXA6, AP1G1, AP2B1, AP2S1, AP3S1, APEH, APEX1, API5, APIP, APMAP, APOL2, APRT, ARCN1, ARF3, ARF4, ARF5, ARF6, ARFGAP2, ARFIP1, ARG1, ARHGAP1, ARHGDIA, ARHGDIB, ARL1, ARL2, ARL3, ARL8B, ARPC1B, ARPC2, ARPC3, ARPC4, ARPC5, ASAH1, ASL, ASS1, ATAD3A, ATIC, ATP1A1, ATP2A2, ATP5F1A, ATP5F1B, ATP5F1C, ATP5F1D, ATP5ME, ATP5MG, ATP5PD, ATP5PO, ATP6V0D1, ATP6V1A, ATP6V1B1, ATP6V1B2, ATP6V1E1, ATP6V1G1, ATXN2L, B2M, BAG6, BAIAP2, BANF1, BAX, BCAP31, BCAS1, BCAS2, BCKDHA, BCLAF1, BDH1, BDH2, BKGD, BLVRA, BLVRB, BOLA2, BPHL, BPNT1, BRD1, BRK1, BTF3, BTF3L4, BUB3, BUD31, BZW1, BZW2, C11orf68, C1QBP, C1QTNF3, C3, CA2, CA3, CAB39, CACYBP, CAD, CALD1, CALM1, CALML3, CALML4, CALU, CAND1, CANX, CAP1, CAPG, CAPN1, CAPNS1, CAPRIN1, CAPS, CAPZA1, CAPZA2, CARHSP1, CASP14, CASP3, CASP6, CAT, CAV1, CBR1, CBR3, CBX1, CBX3, CBX5, CCAR1, CCDC124, CCDC6, CCS, CCT2, CCT3, CCT4, CCT5, CCT6A, CCT7, CCT8, CD2AP, CD44, CDC37, CDH1, CDK1, CEACAM5, CES1, CES2, CFAP43, CFL1, CGN, CHCHD3, CHDH, CHMP1A, CHMP2A, CHMP4B, CHP1, CIAO1, CIAPIN1, CIB1, CIRBP, CISD1, CKAP4, CKB, CKMT1A, CLIC1, CLIC3, CLIC4, CLINT1, CLIP1, CLPP, CLTA, CLTB, CLTC, CMAS, CMBL, CMC1, CMPK1, CNDP2, CNN2, CNN3, CNOT12, COA3, COA7, COL12A1, COL14A1, COL1A1, COL1A2, COL6A1, COL6A2, COL6A3, COMMD2, COMMD3, COMT, COPA, COPB1, COPB2, COPE, COPG1, COPS4, COPS7A, COPZ1, COQ6, COQ7, COQ8A, COQ9, CORO1A, CORO1B, CORO1C, CORO7, COTL1, COX4I1, COX5A, COX5B, COX6B1, COX6C, COX7A2L, COXFA4, COXFA4L3, CPNE1, CPNE3, CPOX, CPPED1, CPSF7, CPT2, CRABP2, CRAT, CRIP1, CRK, CROCC, CRYZ, CS, CSDE1, CSE1L, CSNK2A1, CSNK2B, CSPG4, CSRP1, CSRP2, CST3, CSTB, CTBP1, CTBP2, CTNNA1, CTNNB1, CTNND1, CTSB, CTSD, CTSZ, CTTN, CUTA, CWC15, CYB5A, CYB5R3, CYCS, CYGB, CYRIB, DARS1, DAZAP1, DBN1, DBNL, DCD, DCPS, DCTN1, DCTN2, DCTN3, DDAH1, DDAH2, DDB1, DDOST, DDT, DDX1, DDX17, DDX19B, DDX39B, DDX3X, DDX42, DDX46, DDX5, DECR1, DECR2, DERA, DES, DHFR, DHRS4, DHX15, DHX9, DIABLO, DLAT, DLD, DLST, DNAJA1, DNAJA2, DNAJB11, DNAJC8, DNM2, DNPEP, DNPH1, DPEP1, DPP3, DPP4, DSG2, DSG4, DSP, DSTN, DTD1, DTYMK, DUSP23, DUSP3, DUT, DYNC1H1, DYNC1I2, DYNC1LI2, DYNLRB1, ECH1, ECHDC1, ECHS1, ECI1, EDF1, EEA1, EEF1B2, EEF1D, EEF1E1, EEF1G, EEF2, EFHD2, EHD1, EIF1, EIF1AY, EIF2A, EIF2S1, EIF3A, EIF3B, EIF3C, EIF3E, EIF3F, EIF3G, EIF3H, EIF3I, EIF3J, EIF3K, EIF3L, EIF4A1, EIF4A2, EIF4A3, EIF4E, EIF4G1, EIF4H, EIF5, EIF5A, EIF6, ELAVL1, ELOB, ELOC, EMD, EMILIN1, EML4, ENO1, ENO2, ENOPH1, ENY2, EPB41L2, EPDR1, EPPK1, EPRS1, EPS8, EPS8L1, ERC1, ERH, ERLIN2, ERO1A, ERP29, ERP44, ESD, ETF1, ETFA, ETFB, ETHE1, EWSR1, EXOSC4, EZR, FABP1, FABP2, FABP4, FABP5, FAF1, FAM50A, FARSA, FARSB, FASN, FBL, FBP1, FCGBP, FCHO2, FDPS, FEN1, FGB, FH, FHL2, FIS1, FKBP1A, FKBP2, FKBP4, FKBP9, FLG, FLG2, FLNA, FLNB, FLOT1, FMOD, FN1, FSCN1, FTH1, FTL, FUBP1, FUBP3, FUOM, FUS, G3BP1, G3BP2, G6PD, GAA, GALE, GALK1, GANAB, GAPDH, GATD3, GATM, GCC2, GDA, GDI1, GDI2, GFM1, GFPT1, GFUS, GGACT, GGCT, GGH, GGPS1, GLG1, GLO1, GLOD4, GLRX3, GLUD1, GLUL, GMDS, GMFB, GMPPB, GMPS, GNAI2, GNB2, GNG12, GNPDA1, GNPNAT1, GOLGA2, GOLGA3, GOLGB1, GOLIM4, GOLPH3, GORASP2, GOT1, GOT2, GPD1, GPD2, GPHN, GPX1, GPX2, GPX3, GPX4, GRB2, GRPEL1, GSPT1, GSR, GSS, GSTK1, GSTM4, GSTM5, GSTO1, GSTP1, GSTT1, GTF2F2, GTF2I, GUK1, GUSB, H2AC4, H2AZ1, H2BC5, H3-3A, H4C1, HADHA, HADHB, HAGH, HARS1, HBB, HCFC1, HDDC2, HDDC3, HDGF, HDHD2, HDHD3, HDLBP, HEBP1, HEBP2, HEXA, HEXB, HIBADH, HIBCH, HINT1, HINT2, HK1, HLA-A, HLA-B, HMGB2, HMGCL, HMGCS1, HMGCS2, HMGN2, HNMT, HNRNPA0, HNRNPA1, HNRNPA2B1, HNRNPA3, HNRNPC, HNRNPD, HNRNPDL, HNRNPF, HNRNPH1, HNRNPH3, HNRNPK, HNRNPL, HNRNPM, HNRNPR, HNRNPU, HNRNPUL2, HOOK3, HPCAL1, HPGD, HPRT1, HPX, HRNR, HSD17B10, HSD17B4, HSP90AA1, HSP90AB1, HSP90B1, HSPA1A, HSPA4, HSPA5, HSPA8, HSPA9, HSPB1, HSPD1, HSPE1, HSPG2, HSPH1, HTATIP2, HYOU1, IAH1, IARS1, IARS2, IDE, IDH1, IDH2, IDH3A, IDH3B, IDH3G, IDI1, IFI35, IGF2BP3, ILF2, ILF3, ILK, IMPA1, IMPDH2, IPO5, IPO7, IQGAP1, ISCU, ISG15, ISOC1, IST1, ISYNA1, ITGA1, ITGA2, ITGA6, ITGAV, ITGB1, ITGB4, ITIH3, ITIH4, ITPA, IVD, JUP, KARS1, KCMF1, KCTD12, KHSRP, KIAA1217, KPNA1, KPNA2, KPNA4, KPNB1, KTN1, LACTB2, LAMA5, LAMB1, LAMC1, LAMC2, LAMP1, LAMTOR1, LAP3, LARP4B, LARS1, LASP1, LDHA, LDHB, LETM1, LGALS1, LGALS2, LGALS3, LGALS3BP, LGALS4, LIMA1, LIN7C, LIPE, LMAN1, LMNA, LMNB1, LMNB2, LMO7, LONP1, LRBA, LRP1, LRPAP1, LRPPRC, LRRFIP1, LSM3, LSM6, LTA4H, LUC7L2, LUC7L3, LUM, LYPLA1, LYPLA2, LYPLAL1, LYZ, MACROH2A1, MAGOHB, MANF, MAOA, MAP2K1, MAP4, MAP7, MAPK3, MAPRE1, MARCKS, MARCKSL1, MAT2A, MAT2B, MATR3, MCCC1, MCM2, MCM3, MCM4, MCM6, MCM7, MCTS1, MDH1, MDH2, ME1, MEP1A, MESD, METAP1, MISP, MLEC, MMAB, MMUT, MOB1B, MPO, MPST, MRPL17, MRPL37, MRPL40, MRPL43, MRPL44, MRPL48, MRPL49, MRPL53, MRPS22, MRPS23, MRPS28, MRPS6, MSH2, MSN, MT-CO2, MTAP, MTHFD1, MTHFS, MTPN, MTX2, MUC13, MUC2, MUC5AC, MVP, MX1, MYDGF, MYG1, MYH14, MYH2, MYH9, MYL11, MYL12B, MYL6, MYL9, MYO18A, MYO1C, MYO6, NAA10, NAA38, NAA50, NACA, NAE1, NAGK, NANS, NAP1L1, NAP1L4, NAPA, NAPG, NAPRT, NARS1, NASP, NAXE, NCBP2, NDRG1, NDUFA13, NDUFA2, NDUFA6, NDUFA7, NDUFB10, NDUFS1, NDUFS3, NDUFS6, NDUFS8, NDUFV1, NDUFV2, NEDD8, NFKB2, NHERF1, NIBAN2, NIP7, NIPSNAP1, NIPSNAP2, NIT2, NLN, NME1-NME2, NOMO3, NPEPPS, NPM1, NQO1, NSF, NSFL1C, NSUN2, NT5C, NT5C3A, NTMT1, NTPCR, NUCLEOLIN, NUDC, NUDCD2, NUDT2, NUDT21, NUDT4, NUDT5, NUMA1, NUP93, NUP98, NUTF2, OAT, OCIAD1, OCIAD2, OGDH, OGFR, OGT, OLA1, OPA1, OSTF1, OTUB1, OXCT1, OXSR1, P4HA1, P4HA2, P4HB, PA2G4, PABPC1, PABPN1, PACSIN2, PAFAH1B1, PAFAH1B2, PAFAH1B3, PAICS, PAK2, PALLD, PAPSS1, PARK7, PARVA, PAXX, PBDC1, PC, PCBD1, PCBD2, PCBP1, PCBP2, PCK2, PCMT1, PCNA, PCNP, PDAP1, PDCD10, PDCD6, PDCD6IP, PDHA1, PDHB, PDHX, PDIA3, PDIA4, PDIA6, PDLIM1, PDXDC1, PDXK, PEA15, PEBP1, PEF1, PELO, PFAS, PFDN1, PFDN2, PFDN4, PFDN5, PFDN6, PFKL, PFKP, PFN1, PGAM1, PGAM5, PGD, PGK1, PGLS, PGM1, PGM2, PGM3, PGRMC2, PHB1, PHB2, PHF5A, PHGDH, PICALM, PIN1, PIP4K2C, PITHD1, PITPNA, PITPNB, PITRM1, PKM, PKP1, PKP3, PLBD1, PLCB3, PLEC, PLIN1, PLIN3, PLOD2, PLOD3, PLPBP, PLS1, PLS3, PLXNB2, PMM2, PMPCA, PMVK, PNMA2, PNP, PNPT1, POF1B, POLE3, POLR2D, POLR2E, POLR2H, POR, POSTN, PPA1, PPIA, PPIB, PPIC, PPID, PPIH, PPIL1, PPL, PPM1G, PPP1CA, PPP1CB, PPP1CC, PPP1R12A, PPP1R2, PPP1R21, PPP1R7, PPP2CB, PPP2R1A, PPP2R2A, PPP5C, PPT1, PRDX1, PRDX2, PRDX3, PRDX4, PRDX5, PRDX6, PREP, PRKAR2A, PRKCSH, PRMT1, PRMT5, PRPF19, PRPS2, PRRC1, PSAP, PSMA1, PSMA2, PSMA3, PSMA4, PSMA5, PSMA6, PSMA7, PSMB1, PSMB2, PSMB3, PSMB4, PSMB5, PSMB6, PSMB8, PSMB9, PSMC1, PSMC2, PSMC3, PSMC4, PSMC5, PSMC6, PSMD1, PSMD10, PSMD11, PSMD12, PSMD13, PSMD14, PSMD2, PSMD4, PSMD5, PSMD6, PSMD7, PSMD8, PSMD9, PSME1, PSME2, PSME3, PSMG4, PSPC1, PSPH, PTBP1, PTGES2, PTGES3, PTGR1, PTMA, PTMS, PTPN6, PTPRF, PTPRK, PUDP, PUF60, PURA, PYCR1, PYCR3, PYGB, PYGL, PYM1, QDPR, QPRT, QSOX1, RAB10, RAB11B, RAB14, RAB18, RAB1A, RAB1B, RAB21, RAB25, RAB2A, RAB5A, RAB5B, RAB5C, RAB6A, RAB7A, RABL3, RAC2, RACK1, RAD50, RAI14, RALA, RALB, RALY, RAN, RANBP1, RANBP2, RANGAP1, RAP1A, RAP2B, RARS1, RBBP4, RBM12, RBM14, RBM25, RBM3, RBM4, RBMX, RBP1, RBX1, RCC1, RCC2, RCN1, RCN2, RDX, RELA, REXO2, RHEB, RHOA, RNH1, RNPEP, ROCK2, RPA2, RPIA, RPL11, RPL12, RPL15, RPL23, RPL23A, RPL26, RPL27, RPL3, RPL30, RPL31, RPL37A, RPL38, RPL7, RPL8, RPL9, RPLP0, RPLP2, RPN1, RPN2, RPRD1B, RPS10, RPS12, RPS13, RPS14, RPS15, RPS15A, RPS16, RPS17, RPS18, RPS19, RPS2, RPS20, RPS21, RPS23, RPS24, RPS25, RPS26, RPS27, RPS27A, RPS28, RPS29, RPS3, RPS3A, RPS4X, RPS5, RPS6, RPS6KA3, RPS7, RPS8, RPS9, RPSA, RRAS2, RRBP1, RSU1, RTCB, RTN4, RTRAF, RUFY1, RUVBL1, RUVBL2, S100A10, S100A11, S100A14, S100A16, S100A4, S100A6, S100A9, S100P, SAE1, SAMHD1, SAP18, SAR1A, SARNP, SART3, SBDS, SCFD1, SCIN, SCP2, SCRIB, SCRN1, SDHA, SDHB, SEC11A, SEC16A, SEC22B, SEC24C, SEC31A, SELENBP1, SEPHS1, SEPTIN11, SEPTIN4, SEPTIN7, SEPTIN9, SERBP1, SERPINA1, SERPINB1, SERPINB5, SERPINB6, SERPINB9, SERPINC1, SERPINH1, SET, SF1, SF3A1, SF3B2, SF3B3, SF3B5, SF3B6, SFN, SFPQ, SFXN1, SGTA, SH3BGRL, SH3BGRL2, SH3BGRL3, SH3GL1, SH3GLB1, SHTN1, SI, SIAE, SKIC8, SKP1, SLC12A2, SLC1A5, SLC25A1, SLC25A10, SLC25A13, SLC25A24, SLC25A3, SLC25A5, SLC3A2, SLIRP, SMARCC1, SMARCC2, SMC1A, SMC3, SMS, SNAP23, SNAP29, SNCG, SND1, SNRNP200, SNRPA, SNRPA1, SNRPB, SNRPD2, SNRPD3, SNRPG, SNU13, SNX12, SNX2, SNX3, SNX5, SNX6, SOD1, SOD2, SON, SORBS2, SORD, SPINK5, SPR, SPRYD4, SPTAN1, SPTBN1, SPTBN5, SQOR, SRC, SRI, SRM, SRP14, SRP9, SRPRB, SRRM2, SRRT, SRSF1, SRSF10, SRSF2, SRSF3, SRSF5, SRSF6, SRSF7, SRSF9, SSB, SSBP1, SSH3, SSR1, SSR4, SSRP1, ST13, ST14, STAM, STAMBP, STARD10, STAT1, STAT3, STIP1, STK24, STMN1, STOML2, STRAP, STUB1, STXBP2, SUCLA2, SUCLG1, SUCLG2, SULT1A3, SUMF2, SUMO1, SUMO2, SUPT16H, SUPT5H, SYNCRIP, TACO1, TAGLN, TAGLN2, TALDO1, TARDBP, TARS1, TATDN1, TAX1BP3, TBCA, TBCB, TCEA1, TCP1, TES, TFG, TGFBI, THBS1, THBS2, THOC7, THOP1, THRAP3, THUMPD1, TIA1, TIMM44, TIMM50, TIMM8A, TJP1, TJP3, TKFC, TLN1, TLN2, TMED10, TMED2, TMED4, TMED9, TMF1, TMSB4X, TNC, TNPO1, TOM1, TOMM22, TOMM40, TP53BP1, TPD52L2, TPM1, TPM3, TPM4, TPP2, TPPP3, TPR, TPT1, TRA2A, TRA2B, TRAPPC3, TRAPPC6B, TRIM28, TRIM29, TRIP10, TRMT112, TSG101, TSN, TSPAN8, TST, TSTD1, TTC38, TTLL12, TUBA1B, TUBA4A, TUBB, TUBB2A, TUBB4B, TUBB6, TUFM, TWF1, TXN, TXNDC12, TXNDC17, TXNDC5, TXNL1, TXNRD1, TYMP, TYMS, U2AF1L4, U2AF2, UBA1, UBA2, UBA6, UBAP2L, UBE2G1, UBE2I, UBE2K, UBE2L3, UBE2M, UBE2N, UBE2V1, UBE2V2, UBL4A, UBXN1, UCHL3, UCHL5, UFC1, UFL1, UFM1, UGDH, UGGT1, UGP2, UMPS, UNC45A, UQCRC1, UQCRC2, UQCRFS1, UROD, USO1, USP14, USP5, VAMP3, VAMP8, VAPB, VARS1, VASP, VAT1, VCL, VCP, VDAC1, VDAC2, VDAC3, VIL1, VIM, VNN1, VPS25, VPS29, VPS35, VPS36, VSNL1, VTA1, WARS1, WASHC2A, WDR1, XPNPEP1, XPO1, XRCC1, XRCC5, XRCC6, YARS1, YBX1, YTHDF3, YWHAB, YWHAE, YWHAG, YWHAH, YWHAQ, YWHAZ, ZYX
